Paper: PMC6347328
Gene lists read by software from the paper's tables and supplementary files (Rummagene). Names were converted to human gene symbols, whatever the organism studied; row order is not kept.

Column: ppat.1007528.s013.xlsx-IPR_genes-Unnamed_3
Caption: Of the 702 genes regulated by pals-22/25, 279 genes (39.7%) have predicted human orthologs (**S8 Table**)  Human orthology analysis.(XLSX)  Click here for additional data file
Genes (51): HSPB2, IKBKB, COPB2, GAN, ABCB1, HSPB3, EIF4A2, REG1B, H2BC9, H2BW1, REG3A, SKP1, REG3G, LOC102724334, H2BC8, MAP3K4, H2BC21, ABCB5, H2BC11, CHUK, KLHDC8B, H2BC12L, H2BC5, EIF4A1, H2BC14, CRYAB, H2BC3, KLHDC8A, MOCS1, REG4, H2BC4, H2BC15, IKBKE, H2BW2, ABCB4, H2BC1, H2BC18, LOC102724652, H2BC12, HSPB1, H2BC26, H2BC17, ABCB11, H2BC7, CRYAA, HSPB8, REG1A, H2BC13, H2BC6, H2BC10, HSPB6

Column: ppat.1007528.s013.xlsx-IPR_genes-Unnamed_4
Caption: Of the 702 genes regulated by pals-22/25, 279 genes (39.7%) have predicted human orthologs (**S8 Table**)  Human orthology analysis.(XLSX)  Click here for additional data file
Genes (44): H2BC1, SKP1, KLHDC8A, H2BC26, H2BW1, H2BC15, H2BC5, CRYAB, HSPB8, H2BC17, MOCS1, H2BC9, COPB2, H2BC12, REG1A, CHUK, H2BC12L, HSPB1, H2BC18, H2BC13, ABCB4, ABCB11, EIF4A2, H2BC3, H2BC11, CRYAA, H2BC14, H2BW2, REG3G, IKBKB, KLHDC8B, GAN, IKBKE, ABCB5, EIF4A1, ABCB1, REG3A, REG4, REG1B, HSPB3, HSPB2, MAP3K4, HSPB6, H2BC21

Column: ppat.1007528.s013.xlsx-pals-22_vs_pals-22_pals-25-Unnamed_3
Caption: Of the 702 genes regulated by pals-22/25, 279 genes (39.7%) have predicted human orthologs (**S8 Table**)  Human orthology analysis.(XLSX)  Click here for additional data file
Genes (779): RAPH1, SCNN1D, TRIM54, TOB1, HPGDS, IKBKE, ANGPTL5, GUCA1A, SLC9A2, CTSF, RFPL3, PCOLCE, AGO4, PI16, SLC49A3, MOS, DYRK1B, ABCB11, TRIM64, TRIM15, GAN, BACE2, DNPEP, TRAK2, SLC4A11, TMEM132A, REG1B, SFN, KIF13A, ABCB5, LDHD, SLC30A2, ACOT1, ABCD3, ABCC9, RFPL4A, KLHDC8A, CNNM1, AACS, LTA4H, SCNN1A, GAA, IQGAP2, ARL4A, BACE1, LCT, NAPEPLD, H2BC6, YWHAG, AVIL, WDR1, PABPC1L2A, PGA4, MAP1B, PDSS1, FPGT-TNNI3K, UGT2A3, ANGPT2, KIT, KRT1, TRIB2, PUM2, CHKB, PI15, SLC23A1, CYP2U1, SLC8A2, TRIM17, AKR1B1, TRIM72, COLEC10, ABCB1, AKR1C4, SORBS2, CRISP3, MRC1, TMEM132D, ARL11, CTSB, ABHD4, ASAH1, TAP1, DGAT2L6, ANGPTL1, RCAN3, MOGAT1, UGT1A1, GABRG3, PARG, CNGA3, TUBA3C, VMO1, AWAT2, KCTD4, MAT1A, RCC2, IDE, CYP2A6, LMNB2, ADGRG2, LGALS8, DNER, APBA2, SFTPA2, OSBPL8, TRIM64B, PKM, VAPB, H2BC9, ANGPT1, H2BC11, HSPB3, ABCB4, IKBKB, MFRP, SLC6A20, PLA2G6, SLC6A18, H2BC15, AMPD2, TRIM55, UGT2B17, TRIM56, CCDC102A, AGO1, TTC39A, ADGRG7, CTSO, TRIM36, CROCC2, PHYHIP, TRIM49B, SMYD2, CNGA4, NR1I3, UGT1A6, SNTG1, LGALS7B, UGT2B10, CAPG, ALDH18A1, PHYHIPL, YWHAH, ARL9, SLC16A13, PHGDH, TRIM61, AMPD3, P4HB, KIF1C, SLC6A17, CLEC3A, TRIM62, MYLK3, LOC102724652, GRAMD1C, TNFAIP6, ABCB7, COLEC11, VEPH1, SI, UGT2A2, ANGPTL2, CNGA1, REG4, LY75-CD302, HSPB6, HNRNPA2B1, MEFV, PABPC3, YWHAQ, EHHADH, RNF39, CYP2A13, GLIPR1, MAP3K20, ADGRE2, PTP4A2, PABPC1, FMN2, EPB41L4B, PABPC1L, SLC8A3, SLC23A3, VDR, HAP1, H2BC4, APBA3, ABCA13, AGO2, HSPB1, CTSK, CAP2, PDGFRB, SLC30A1, UGT2B15, H2BW1, KLC2, RUNX3, RCAN1, DGAT2, RPGR, MOGAT2, H2BW2, RFPL1, ATP10A, NR1I2, FAXC, DUSP14, KCNK18, CTSE, H2BC3, WBP2NL, PDGFA, DUSP8, IFI30, VWF, H2BC13, CLEC3B, PRCP, OTOG, FAM184A, TRIM59, CYP2B6, GAPDH, UGT3A1, SGSM1, CYP2W1, TRIM46, KCNN4, CUBN, ITPR2, MAP3K21, KLHL8, ARRDC4, CFTR, REG3A, LGMN, KDR, RFPL4AL1, TMEM132C, CTSA, GABRG1, ABCC11, ARL4D, MAPK14, BSPRY, CYP2R1, DHRS12, FLT4, KRT3, FSD2, MRC2, EIF4A1, SGSM2, TRIM35, GSTA1, TRIM71, GBA3, CLASP1, AMPD1, HADH, PSAP, HNRNPA1L2, EXOC6, HSPB8, PLPP2, CYP2E1, FAF1, PDGFRA, PABPC1L2B, GUCA1B, EIF4A2, GRAMD2A, AGXT, KCTD7, MUC5B, AKR1A1, AKR1C2, DOC2B, CTSS, WFIKKN1, RNF14, MGAM, KCTD6, GK2, STAR, ABCB9, PABPC5, TRIM31, LGALS7, MGAM2, PRDM16, SPINT3, TRIM49C, SLC6A15, CREBBP, ECHS1, UGT2A1, UGT2B11, ABCC2, SLC9A4, H2BC12L, TRIM68, WWOX, ALDOA, MAPK8IP3, AKR1B10, YWHAB, TUBA3D, GNPDA1, AKR1C3, PKLR, LRRC70, MARCO, RFPL4B, DPP7, H3C14, MOCS1, ACOT8, UGT1A8, PPP3CB, ABCC5, CUL1, TRIM11, ABCA5, MUC6, GK5, PPP3CA, KLHDC8B, MAPK13, TRAK1, H3C7, TRIM63, GPR139, TUBA3E, PCOLCE2, RCAN2, MAP1S, RUNX1, FAM184B, VILL, FLVCR2, SFTPD, SPAG16, EXOC6B, ABCA1, NPHS2, SLC6A8, TXNIP, H3C12, CLEC18B, IQGAP3, ADGRV1, ACP4, SPDEF, DNAJC3, GLRB, YWHAZ, ARRDC3, ARHGEF10L, FMN1, GSTA2, CRISP1, TRIM65, PGA5, COPB2, TRIM43, FLT1, ABCC1, BBC3, UGT1A7, ABCB6, PCK1, PTP4A3, RPH3A, FHOD3, XBP1, TRIM38, TRIL, DNASE2, TRIML2, H3C4, HNRNPA1, OTOGL, KIF1B, H3C11, H3C13, TRIM2, UGT8, LOC102724334, TRIM51, ABCC4, SNTG2, TRIM43B, MAPK11, H2BC8, BMP1, H3-4, CAMTA1, ABCC8, ARL4C, H3C6, KCNN2, CLASP2, MUC2, SCIN, SCNN1G, FNDC3A, CFP, SCARB2, TMEM132E, TRIM60, ARL10, MCHR1, MYLK4, CHAD, AGO3, KLC3, CYP2C9, TUBA1B, ABCC6, FHOD1, TRIM9, ABCD2, KCTD14, MYCBP2, TOB2, ATP10B, ALDOC, CYP2S1, H3-3A, MUC4, SFTPA1, YWHAE, ABCA12, H2BC12, GSTA5, TFPI2, GK, MIOX, KIF1A, PCK2, UGT1A9, STOM, ABCC12, MOGAT3, LGALS9, CSF1R, CLEC18C, PABPC4L, ACOT2, TRIM39-RPP21, LGALS12, TNKS, CRYAA, ABCB10, HNRNPA0, CYP2C18, GLRA1, H2BC7, ABCA8, SLC30A10, CMPK1, DYRK1A, ARHGEF10, AZIN2, TRIML1, FGB, PDCD6IP, NPHP3, SLC23A2, KL, SREBF2, PLPP3, NRDC, ARL14, UGT1A4, AK1, ABCA4, PARP2, PGC, PDGFB, GLRA2, R3HDML, IQGAP1, CEBPE, TRPS1, ACP7, TNKS2, TUBA8, SLC13A1, PTP4A1, SLC30A3, TAP2, APBA1, SLC13A5, CAP1, SCNN1B, UBR3, SLC9A5, AWAT1, SLC30A4, TRIM49D1, CHKA, TRIM69, CRISPLD1, GRAMD1B, GUCA1C, MUC12, TRIM75, FSD1, MYO6, TGFBI, CNGA2, ITPR3, H3-3B, PLPP6, LY75, ABCA7, H3C10, AKR1B15, CYP2D6, ABCD4, PLPP1, LGALS9B, CEP290, WFIKKN2, HNRNPA3, DNASE2B, MAP3K9, NXNL2, GNAL, GNPDA2, MAT2A, H3C1, SMYD3, STK40, PLA2R1, PLPP7, GFUS, FKBP9, SLC9A1, TRIM4, TRIM74, ARHGEF17, KLC1, FSD1L, MAP3K10, H3C15, MAPK12, SPTLC2, LYST, RUNX2, CEBPD, DUSP18, CNNM4, PABPC4, ICA1, SLC9A3, TSC22D1, LCTL, AK5, TRIM7, TRIM49, GABRG2, SCPEP1, TRIM26, TRIM39, TFAP4, ACP6, PRLHR, PCYT1A, UGT3A2, PDIA3, CRISP2, TFPI, NR5A1, H3C8, VIL1, CAMTA2, TRIM27, OSBPL5, ABCA6, KRT76, HSPB2, TRIM3, KRT71, GRAMD2B, TREH, FOXM1, MYLK2, ABCA3, TRIM10, FKBP11, ACACA, MAP3K4, ABCA2, H2BC17, GRB10, MBL2, CYP2C19, TRIM67, NUDT9, CCDC102B, SMC6, TUBA1C, MUC16, ALDOB, FGL2, MECOM, LGALS9C, GRAMD1A, CD36, PSPH, NT5C2, GK3, GRB7, CTSL, SVIL, ANGPTL7, H2BC18, TLL2, ABCC3, ABCC10, PDIA4, ITPR1, TMEM132B, CYP2A7, VAPA, PSAPL1, PRSS16, FKBP10, SLC13A4, MID2, SMYD1, H2BC10, ARRDC1, BAAT, TTC39C, ACSF2, SORBS1, TUBA4A, ABCA10, SLC8A1, CHUK, GABRE, SLC6A16, NPHS1, ODC1, ACACB, GNAS, DUSP16, TRIM77, CANT1, TNNI3K, CEP250, CROCC, ABHD5, TUBAL3, RHBDF1, ICA1L, TRIB3, IVL, NT5DC4, FGG, MUC17, FAAH, TRIM34, ATP10D, MBLAC1, SLC13A2, CLEC18A, CRYAB, TTC39B, TRIM5, ACP2, TRIM41, UGT2B4, AKR1E2, KCNRG, STYK1, KCNN3, NXNL1, TRIM52, RFPL2, KCNN1, GLIPR1L2, SORBS3, REG3G, DUSP21, UGT2B7, KIF13B, POSTN, AKR1D1, CNNM3, H2BC14, MAP1A, MAPK7, GSTA3, MCHR2, MUC19, GSTA4, SPTLC3, EP300, TRIB1, ANGPT4, FLVCR1, TUBA1A, CYP2J2, TGOLN2, TRIM21, SREBF1, PUM1, CYP2C8, SKP1, H2BC26, CCDC186, STOML3, TRIM50, STOML2, GLRA3, GAPDHS, SLC13A3, TRIM13, FNDC3B, TLL1, DOC2A, GLIPR1L1, KLB, H2BC21, MAP3K11, ABCB8, ACOT4, TRIM49D2, TTC38, REG1A, SCARB1, ACOT6, TRIM73, RHBDF2, SLC6A19, UGT1A10, TRIM25, SLC30A8, PPP3CC, POFUT1, CNNM2, GPR142, ABCD1, TRIM22, KLC4, UGT2B28, H2BC1, H2BC5, EPB41L5, TRIM6, ACP3, PGA3, WNK4, TRIM58, GRB14, GSN, PCYT1B, WBP2, LGALS4, APBB1IP, CTSV, TRIM6-TRIM34, NXN, ARRDC2, AKR1C1, AZIN1, MID1, FLT3, ABCA9, CYP2F1, CRISPLD2, CTSW

Column: ppat.1007528.s013.xlsx-pals-22_vs_pals-22_pals-25-Unnamed_4
Caption: Of the 702 genes regulated by pals-22/25, 279 genes (39.7%) have predicted human orthologs (**S8 Table**)  Human orthology analysis.(XLSX)  Click here for additional data file
Genes (774): LY75, AACS, GRAMD2B, YWHAG, RUNX2, GLRA2, H3C3, GLIPR1L2, H2BC13, RCAN3, PGC, ANGPT4, YWHAB, CCDC186, SLC13A4, AGXT, SFTPA1, PPP3CB, MARCO, BACE1, GNAL, SLC8A3, SLC30A10, DPP7, MAPK13, KCNN2, GAPDHS, TRIM73, H3C13, CTSV, IQGAP2, PABPC5, FGB, PDGFA, DYRK1A, MOGAT2, CTSA, H3-3B, PLPP7, TRIM77, LGALS9, MAP3K11, CYP2B6, TRIM69, ATP10A, AZIN1, H3C10, STAR, KIF13B, ARL4C, LDHD, UGT1A7, TUBA3D, IQGAP1, KCTD7, TTC39C, CRISPLD2, TRIM51, KCNRG, RPH3A, MFRP, SMYD3, MECOM, HNRNPA3, TRIM64, PHYHIP, CTSF, FKBP11, GPR142, LGALS12, TRIM49B, GUCA1A, ACP4, GLIPR1L1, TRIM21, CRYAA, FSD2, CLEC18A, PCYT1A, ADGRG2, IFI30, SLC13A5, NT5C2, BMP1, KCNN1, ABCA13, TRIM27, EXOC6B, MOGAT3, TRIM25, TFPI2, PGA5, HSPB6, CHAD, TREH, DUSP18, KL, CTSE, UGT2B10, UGT2A2, DYRK1B, NXNL2, MUC5B, ANGPT2, SLC8A1, TRIM72, ADGRE2, SNTG2, FOXM1, GLIPR1, TRIM64B, TSC22D1, TLL1, SLC9A4, AK1, TRIM5, SI, NUDT9, CRISP1, ABCA5, TRIM49D1, CTSO, CTSS, WBP2, CNNM4, ABCB5, SLC6A20, SKP1, ABCA1, MBLAC1, UGT1A4, PDSS1, TAP2, PDGFB, ACOT4, PCOLCE, H3C15, RFPL2, PI16, SLC13A1, FMN1, TRIM17, ITPR2, FLT4, KLC4, KRT3, GLRB, CEBPE, PCYT1B, CYP2C19, GK, ADGRV1, SLC6A15, MYLK4, CHKA, KIF13A, KLC2, RPGR, PGA4, DGAT2, OSBPL5, ANGPT1, TRIM58, GSTA4, H2BC18, ACP3, EPB41L5, STYK1, CYP2F1, DNPEP, MOS, SLC9A5, KRT1, ARRDC4, SORBS3, ABCC10, AMPD3, SLC6A16, ABCB8, PARG, BSPRY, PSPH, GRB10, MUC4, GSTA2, PSAP, MYO6, ADGRG7, TNFAIP6, EP300, PUM1, TRIM56, H3C2, AKR1E2, ARHGEF10L, PABPC3, LGALS9C, CANT1, SLC30A4, H2BC26, PUM2, HSPB2, CUBN, MAPK8IP3, TFPI, CLASP2, ABCB7, FGG, BBC3, KLHL8, PLPP6, PTP4A2, HAP1, AKR1B1, RFPL4AL1, ARL4D, ABCA2, H2BC21, ODC1, RFPL3, REG1B, AKR1A1, ECHS1, CRISP2, ABCC4, UGT2B17, TRIM11, FAM184A, ASAH1, MAT1A, AKR1C1, UGT1A6, CNGA4, GFUS, DUSP16, KDR, NXNL1, MAPK11, TRIM10, YWHAZ, NAPEPLD, SGSM1, PSAPL1, GUCA1B, AKR1C2, TMEM132B, PI15, ABCC8, AWAT1, ACP6, RCAN1, IQGAP3, TRIM62, STK40, TRIM39-RPP21, CEBPD, MGAM2, TOB2, SORBS2, KCNN4, CLEC3A, TXNIP, H3C4, TRIB3, TRIM71, TRIM61, CYP2U1, STOM, DUSP21, CNGA1, HNRNPA1L2, TMEM132A, VWF, SFTPD, TGFBI, ACP2, PLA2R1, LCT, TAP1, FSD1, ITPR3, DUSP8, H3C7, MYCBP2, TRIM59, PARP2, LCTL, WWOX, PCK2, HNRNPA1, SLC23A2, SCNN1B, CLEC18C, DOC2A, MCHR2, TRIM26, SLC30A2, TLL2, ARL14, PCOLCE2, YWHAQ, LRRC70, UGT1A9, PABPC1L, FAF1, CCDC102A, ATP10B, CYP2E1, CTSK, CAMTA2, TGOLN2, MUC16, UGT1A5, AZIN2, PPP3CA, WDR1, H3C8, RAPH1, RNF39, TRIM54, CYP2J2, HSPB8, SMYD2, TMEM132D, ANGPTL5, TRIM65, MAP3K9, APBA3, YWHAE, HADH, NPHS1, AGO4, FNDC3A, CLEC18B, VEPH1, H2BC14, KLHDC8A, FAXC, KCNN3, SPTLC2, SLC9A3, PLPP1, TRIM50, CRISP3, MYLK2, CTSL, UGT3A2, LMNB2, TNKS, TUBAL3, TNNI3K, FGL2, GRAMD2A, TUBA1C, AGO1, FMN2, CAMTA1, GLRA1, HSPB3, KIT, GLRA3, H3-4, EIF4A2, ALDOB, SLC6A18, PABPC4L, SPDEF, CNNM2, CREBBP, TRIM35, CYP2C9, STOML3, SORBS1, VAPB, TTC38, H3C6, CFTR, LGALS7B, ABHD5, FLVCR2, RFPL4B, ARHGEF17, SLC13A2, AWAT2, ABCB1, H2BC12, CRISPLD1, TRIM6, SLC8A2, AGO3, ACACB, NXN, H2BC5, VMO1, AKR1D1, KLC1, GABRG2, ABCB10, PABPC1L2B, TRIM9, CYP2D6, ABCA12, PKM, MOCS1, UGT1A8, MAP3K20, TUBA3E, PABPC1L2A, ABCB4, TRIM49, MIOX, TUBA1A, SREBF2, UGT2B28, TRIM4, ABCA7, ABCA9, LY75-CD302, CYP2C18, GABRG1, MID1, RUNX3, CAPG, CYP2C8, MAT2A, TRIM34, CEP250, SMYD1, TRIL, GAN, R3HDML, TRIM3, CAP1, ITPR1, ABHD4, ANGPTL1, MAPK12, ARL10, IVL, SLC9A2, PABPC4, ATP10D, FKBP10, H2BC9, CSF1R, AVIL, GNPDA1, H3-7, SPTLC3, XBP1, ARL11, FSD1L, CYP2W1, SCNN1A, GNPDA2, SLC6A8, MRC1, ABCD3, OTOG, GK2, SREBF1, LTA4H, YWHAH, GRB7, ABCA6, H3-3A, SNTG1, CYP2D7, CMPK1, HPGDS, TUBA3C, TRIB1, KLC3, LGALS8, EPB41L4B, MAP1S, POFUT1, COPB2, EHHADH, ICA1L, SLC49A3, AKR1B10, KIF1A, H2BW2, SLC16A13, NR1I3, TUBA4A, TNKS2, PTP4A3, H2BC12L, LGALS9B, PCK1, CYP2A13, GPR139, PKLR, ABCC6, PPP3CC, FAM184B, TRAK1, GABRG3, PDIA3, CROCC, REG3A, NPHS2, TTC39A, TMEM132C, EXOC6, TMEM132E, MAP3K21, SLC30A3, GNAS, TRIM43, ACOT6, TRIM39, PLPP2, H2BC17, SFTPA2, ARRDC1, ABCA3, MUC17, GABRE, PLA2G6, GAA, KRT76, H3C12, AKR1C4, ABCA4, SLC30A1, TRIM15, ANGPTL2, CCDC102B, UGT8, FLVCR1, FLT1, MAP3K10, SCPEP1, KLHDC8B, OSBPL8, PRLHR, NR5A1, UGT2B7, MAP3K4, CD36, GSTA5, FAAH, ALDH18A1, REG1A, RCAN2, ANGPTL7, MBL2, TRIM13, OTOGL, UGT2A3, HNRNPA2B1, ICA1, CYP2A7, MUC6, GSN, HNRNPA0, SCNN1G, UGT1A1, CYP2S1, SCIN, ABCB11, PTP4A1, KCNK18, BACE2, IKBKB, NRDC, H2BC11, VILL, ARHGEF10, UGT2B11, COLEC11, PABPC1, MAP1A, KCTD14, CYP2R1, GUCA1C, PDGFRA, CUL1, NR1I2, SCARB1, CTSW, UGT2B4, DNASE2B, TFAP4, ACACA, WFIKKN2, TRIM6-TRIM34, SLC13A3, PRSS16, MOGAT1, RHBDF1, ALDOC, STOML2, FKBP9, LGALS4, IKBKE, ARL9, MAPK14, RUNX1, ABCC5, UGT2A1, LYST, MUC12, GRAMD1C, REG4, COLEC10, CHUK, SPAG16, PDGFRB, IDE, AK5, CTSB, GK5, SCARB2, ACOT1, DUSP14, AKR1C3, FLT3, KLB, MYLK3, P4HB, FPGT-TNNI3K, SLC6A17, AGO2, TRIM36, KRT71, APBA2, MGAM, TRIM22, SCNN1D, CLASP1, DNER, SLC4A11, CFP, FNDC3B, ABCC11, FHOD1, WFIKKN1, GSTA3, ARRDC3, KIF1B, ACOT8, CNNM3, SPINT3, TRIM31, ABCC1, TRIM68, DHRS12, MRC2, NPEPL1, TRIM46, UGT1A3, VDR, TRIM41, PDCD6IP, DGAT2L6, H2BC15, H2BW1, UGT1A10, MEFV, ABCD4, RCC2, BAAT, MCHR1, ABCD1, DNASE2, TRIM2, PGA3, TRAK2, VIL1, DOC2B, TRIM38, PHYHIPL, TUBA1B, ABCC12, POSTN, CRYAB, PRDM16, AMPD1, H3C14, ARRDC2, GSTA1, TRIM60, ACOT2, CNNM1, NPHP3, EIF4A1, APBA1, KIF1C, MAP1B, ABCD2, CNGA3, MAPK7, TRIM49D2, ABCC3, RFPL4A, CROCC2, ABCC2, KCTD4, UGT2B15, GRAMD1A, H2BC3, SLC9A1, PHGDH, CYP2A6, CAP2, UBR3, TRIM49C, ALDOA, RNF14, TRIM67, TRIM55, RFPL1, WBP2NL, CHKB, APBB1IP, TRPS1, PRCP, VAPA, GRAMD1B, GAPDH, RHBDF2, GK3, PDIA4, H2BC1, TRIM63, UGT3A1, LGMN, H3C1, SFN, TRIB2, AMPD2, ARL4A, MID2, GBA3, DNAJC3, PLPP3, TRIM7, AKR1B15, LGALS7, ABCB9, SGSM2, TRIM52, SVIL, SLC23A3, TOB1, TRIM74, SMC6, ABCC9, CLEC3B, SLC23A1, ABCA10, KCTD6, TUBA8, HSPB1, TRIML1, SLC30A8, ABCB6, FHOD3, REG3G, H3C11, TRIML2, ACSF2, WNK4, TTC39B, CNGA2, NT5DC4, GRB14, ACP7, ABCA8, SLC6A19

Column: ppat.1007528.s013.xlsx-hsf-1_regulated_genes-Unnamed_3
Caption: Of the 702 genes regulated by pals-22/25, 279 genes (39.7%) have predicted human orthologs (**S8 Table**)  Human orthology analysis.(XLSX)  Click here for additional data file
Genes (605): SERPINI2, SLC9A2, FNTA, CAPN12, MUC17, SLC29A2, ANXA2, PDCD6IP, NAPB, FGG, PCDHGB3, NAPA, ZNF521, ROCK1, FAM133B, RBMS3, CYP2U1, ITGB3, HIPK2, SERPINB7, LRP5, TMEM184C, PTPRN2, GABARAPL1, ABHD14B, PPP1R12A, SPTBN2, TAP1, TOM1L1, CREB3L4, ABCF2, MAP1LC3A, KHSRP, TRMU, SLC9A7, KCTD14, PLS1, TOM1, ATP10A, ATP8B4, CCNI2, BCAP29, SPART, MTMR3, YPEL4, PTPRC, NF2, CBLC, BCAS3, ITGBL1, LMNTD1, TUBB4A, CREB3, TUBA1B, WIPI1, TOLLIP, DNAH12, NPC1, RPS3A, CREB3L3, LMNB1, VAMP8, KIF5A, STX19, PIEZO2, CYP2C19, TUBA3C, SERPINA1, GNAT3, SLC9A5, PIEZO1, MOSPD1, CARMIL1, MOSPD3, ANXA13, SGMS1, SERPINA9, ADAM18, RAPH1, ANXA8, SLC29A3, ATG2B, SLC9A8, RACK1, LRP4, HSPB3, MAP1LC3B, RMDN1, DNAH5, SPTBN1, MAPK7, TRIB3, EGR3, DNAH6, SARM1, MATN2, PTCH1, STK40, ATP10D, ABCA4, CLEC18C, NELL2, SPTA1, GNAI1, SLC23A1, SERPINB4, SMYD2, PCSK2, TUBA3E, CRMP1, XRCC6, SLC2A13, B4GAT1, VAMP3, HSPB1, CPNE2, RIN1, HSPB2, QSOX1, MINK1, SFN, SLC9A4, CPE, PFN4, PI16, MAP1LC3B2, CYP2R1, AHNAK2, ADAM28, SLC23A3, ANGPT4, DCAF4L1, CAPN2, DNAH8, CDC50B, SERPINE3, RBMS1, CPNE9, ADAM12, MUC12, ADAM32, WT1, GLIPR1L2, PISD, ATG2A, SERPINB10, GLIPR1, YPEL5, ATP11B, SLC9A9, LMNA, CYP2W1, SLC23A2, ABCA6, MGAM, RINL, RNF167, COL7A1, VLDLR, SLC4A1, TNIK, NOTCH2, FGL2, SPTBN4, ITGB2, ABCC6, P4HA2, ABCC9, ABCA1, SERPINB11, SERPINA12, OTOG, ANXA4, CRISP2, ATP8B2, TMEM184A, KDM6A, GRB10, DNAH17, ADAM33, GLIPR1L1, SDC3, FRMD6, COLQ, UBD, DPYSL3, RIN2, TRIB2, CRISPLD2, SMYD3, CTSB, CCNG2, SERPINA10, SERPINC1, H3-3A, KIF5B, MUC16, TOM1L2, SERPINA5, MUC4, SDC4, CAPN11, SLC9A3, EPG5, ASIC5, PCDHGA8, TNFAIP6, BEST3, CRYAB, MGAM2, SKP1, PABPC1L2B, COPB2, GRB7, ERBB4, ADAM20, LRP1, SERPINA11, PABPC1L2A, CYP2J2, PEAR1, CPNE3, ABCA7, YWHAB, NOTCH4, KDM6B, HIPK1, HRNR, ABHD4, GRB14, MPI, GABARAPL2, PCDHB5, MSI1, TMEM98, CPNE4, CPXM1, PPP2CB, CLEC18B, GLUL, ATG13, ASB15, VAMP1, UNKL, HSPB6, TAP2, MAP4K4, ABCC2, YPEL2, SLC4A3, SERPINA6, ANXA1, QSOX2, PTPN5, CEBPD, DNAH3, SGMS2, R3HDML, FUBP1, CRB1, ITGB7, SERPIND1, CARMIL3, GTPBP2, ZNRF4, ASIC1, MUC5B, DNAH14, CYP2D6, COL6A5, CCNI, ABCC8, EYS, ERP44, KIF5C, LRP6, UTY, TUBA1C, ITGB1, ANGPTL2, ACE, DYNC1H1, ABCA5, ACE2, COL12A1, ISG15, SERPINB3, HIPK3, ANGPT1, SERPINA4, ITGB5, CFH, EGLN3, LRP2, RASGEF1C, H3C12, AARS2, BEST1, DPYS, VWA2, BEST4, ABCC12, P4HA1, YWHAH, TMSB4X, TBCA, CLTRN, VAMP2, FBN3, SERPINE2, CR2, YBX1, CDC50A, TRIB1, MKNK1, ABCA3, ABHD14A, SLC9A6, RASGEF1B, FRMD1, ITGB6, PCDHGA3, LDLR, SARS1, PTPRN, RBMS2, LRP1B, CRYAA, ZNF473, ASB2, GTPBP1, ANGPTL7, ADAM30, SERPINA7, ATP8B3, ATG101, ABCC3, TUBB6, ABHD5, ROCK2, SMYD1, FBXL2, SFTPD, RPLP1, LAP3, GNAO1, YWHAZ, H3C15, LGALS3, MAP2K7, SERPINB12, EGLN2, CPNE8, H3-5, LOC102724652, RPS8, ANXA10, EGLN1, ABCC11, MARCO, CPN1, WBP2NL, SERPINB6, SERPINI1, YAP1, PTPRR, AMFR, SDC1, BNIP3, CHKB, APP, FAM133A, FBN2, PTCH2, EGR1, ABCC4, H3C14, MAP1LC3C, ABCA13, CPZ, NOTCH3, EPB41L4B, SCARF1, FBN1, KCTD6, SERPINA3, NPC1L1, OTX1, MEGF10, COL6A3, CLEC18A, DPYSL4, CREB3L1, SERPINB5, MTMR4, COCH, ABCC5, CAPZB, DNAH7, ADAM2, LMNB2, SERPINB9, ASB14, CEBPE, H3C4, SPTBN5, ADAM10, COL6A6, KSR1, TUBB3, ECEL1, UBB, SDC2, ZNF423, APLP2, CCNG1, TLCD2, EGR4, ADAM8, YPEL1, CBLB, NELL1, COL14A1, SERPINB2, FUBP3, INPP5A, YWHAG, TLCD1, PI15, PTPN7, PPP2CA, APLP1, STX11, COL17A1, OTOGL, TUBB2B, CAPN9, ADAM9, GABARAP, CPXM2, TPRX1, ASIC2, SLC29A1, CPNE6, SERPINB13, KSR2, MOB2, SERPINH1, ABCA12, DNAH10, SERPINA2, UBC, SERPINE1, ADAM21, ERBB2, ANGPTL5, ANGPT2, CBL, APBB1IP, TMEM184B, DYNC2H1, VWF, SLC9A1, DPYSL2, H3C13, SARS2, CAPN1, MUC19, LRP8, WIPI2, MFSD11, PCDH15, RASGEF1A, ASIC3, AARS1, GAA, BNIP3L, FLG, VIT, ATP11C, CRX, CPNE5, MATN3, SUSD2, MUC2, RIN3, DNAH1, MATN1, ANXA7, ATP8A1, ABCC10, PPP1R21, YPEL3, SLC4A2, OTX2, TUBAL3, SERPINB8, PCDHGB2, SLC2A8, PPP1R12C, TUBA4A, MBLAC1, TUBB1, EGFR, TUBA3D, ATP8A2, ANXA8L1, NOTCH1, ABHD14A-ACY1, CPNE1, GNAI3, ABCA8, WWTR1, BCAP31, GNAT2, RNF13, MEGF6, NPDC1, DPYSL5, ATXN2, DNAH11, PNP, DCAF4, ZFAND5, PCDHGB7, CRISP1, RPLP0, ANXA11, LCP1, CAPN3, ANXA5, TUBB4B, H3-3B, ADAM15, TUBE1, ATP8B1, ABCA10, CYP2C9, MSI2, UNK, CYP2B6, FBXL20, TUBA8, CHKA, MEGF11, SPTB, ANXA6, ABCA9, DNAH9, DNAH2, ADAM7, ZFAND6, CARMIL2, SCARF2, SERPINB1, NRK, TUBA1A, CAPN8, FLG2, ABCC1, SI, TUBB8B, ABCB9, ATP11A, ANXA9, DCAF4L2, MATN4, EPB41L5, FGB, BEST2, YBX2, ANGPTL1, TUBB2A, ANXA3, COL20A1, CRISPLD1, VAMP4, ERBB3, ATP10B, ASIC4, ADAM19, ABCA2, PLS3, CRISP3, CYP2C18, YWHAQ, MUC6, PINX1, PPP1R12B, GNAI2, CRB2, CYP2C8, MKNK2, YWHAE, EGR2, ADAM29, TSC22D1, YBX3, HSPB8, CYLC1, KCTD7, SPTAN1, TUBB, WBP2, AEBP1

Column: ppat.1007528.s013.xlsx-hsf-1_regulated_genes-Unnamed_4
Caption: Of the 702 genes regulated by pals-22/25, 279 genes (39.7%) have predicted human orthologs (**S8 Table**)  Human orthology analysis.(XLSX)  Click here for additional data file
Genes (599): ABCB9, CPNE9, SLC23A2, TOLLIP, ATP10A, MUC17, SPTBN5, SGMS2, SERPINB5, ABCA2, GAA, CAPN3, GNAO1, ASIC2, ABCA1, SLC23A3, AMFR, CRISP1, CPNE6, SMYD1, CRISP3, ANXA2, MKNK1, KHSRP, GOLGA6L1, DNAH8, SERPINA2, ERP44, ANXA11, ABHD14A, QSOX1, CYP2C9, SUSD2, TUBA1C, CPN1, LRP6, TRIB1, KCTD6, UBD, TOM1, ANXA3, PCDHGB3, COPB2, RMDN1, H3-3A, ASB2, SLC2A8, SERPINA9, NPC1, MEGF6, GRB14, SLC29A2, YWHAH, SPTB, MUC5B, SCARF1, PPP1R12C, ATP8B1, SERPINA4, SERPINB11, ABCC4, ABCA6, MOSPD1, SERPINB6, EPG5, MUC6, SLC4A1, CREB3L1, UBC, GABARAPL1, SERPINI1, GRB7, CRMP1, HSPB2, RPLP1, CLEC18A, MEGF10, CAPN8, GNAI3, APP, ADAM32, PISD, PEAR1, NAPB, TAP2, SLC29A1, MEGF11, CLEC18C, ANXA6, LRP5, ZNF473, TLCD2, ANXA1, FBN1, VIT, COL12A1, PPP1R21, SARS2, SPTBN4, VAMP1, ASB15, VWF, YPEL2, YPEL5, MTMR4, PTPRN2, PABPC1L2B, AARS2, ASB3, CREB3L3, TLCD1, ASIC1, FUBP3, SERPINC1, ABCC8, PPP1R12A, ABCC12, RPS3A, ATP11B, MFSD11, PIEZO2, WT1, PNP, FBN2, FBXL2, GABARAPL2, CAPN11, SERPINB9, ABCC3, CAPN12, PCDHGB2, SERPINB2, CYP2B6, SPTBN1, H3C15, GRB10, RACK1, CHKA, CBLC, SDC1, PCDHB5, ADAM18, ABCC6, LMNA, CYP2J2, CRYAB, MUC4, PABPC1L2A, PDCD6IP, STK40, VLDLR, YWHAQ, FBXL20, MAP1LC3A, CBL, MOSPD3, SERPINI2, MATN1, PINX1, DNAH1, EGR4, ROCK2, FGL2, DNAH9, VAMP8, PLS1, ASIC4, TUBB4B, CCNG1, CHKB, SLC23A1, CCNI2, PTPRN, FAM133A, GABARAP, PIEZO1, TMSB4X, BEST2, ADAM15, BCAP29, H3-5, DNAH3, RASGEF1B, ADAM12, DNAH10, CPZ, ERBB4, EGFR, VAMP3, EGR3, LRP2, CCNI, KIF5B, SPTA1, RBMS2, HIPK2, RBMS3, FLG, OTOG, FRMD6, CR2, SERPIND1, DPYSL4, VAMP4, TUBB1, ANXA8L1, CYP2W1, TNIK, CPNE2, DNAH14, MAP1LC3C, ATP10D, PI15, EPB41L5, RNF167, ADAM9, H3-7, TUBB, YPEL1, CARMIL2, ADAM30, ADAM21, SDC3, SERPINA5, TUBB3, ABHD14B, ATG101, SLC9A5, PTPRR, APLP1, KCTD14, R3HDML, HRNR, B4GAT1, CPXM2, TAP1, KDM6A, PTPN7, CTSB, KIF5A, TMEM98, KIF5C, TSC22D1, KSR2, ADAM8, ITGBL1, HSPB1, SLC9A2, CPNE8, MSI2, ANXA5, ATG13, PPP2CB, BEST3, PI16, RIN3, ANXA7, SPTAN1, CAPN1, PPP1R12B, SERPINE1, YBX3, TUBA3D, ANGPT4, DPYSL3, CRYAA, GNAI2, PTPN5, SLC4A3, YWHAZ, ABCA7, ANGPTL5, ACE, FGG, OTOGL, DYNC1H1, SERPINB10, SLC9A6, ITGB7, YWHAG, CEBPE, TUBA3E, PPP2CA, TUBA3C, CYP2C18, TRIB3, NPC1L1, NAPA, ABCA9, CPNE5, ATG2B, MAP4K4, SLC29A3, SERPINA11, CFH, COL14A1, NOTCH3, DNAH11, SERPINA12, ABHD14A-ACY1, H3-3B, ASB14, TUBB2A, TRIB2, ADAM33, TPRX1, ADAM2, CLEC18B, WBP2NL, UBB, SERPINE3, SLC4A2, WBP2, P4HA2, GLIPR1L1, SDC2, YWHAB, MATN4, RPLP0, YPEL3, STX11, TRMU, ANXA8, LGALS3, CRISP2, COCH, DPYSL2, MAPK7, LMNTD1, NF2, FNTA, PTCH2, SERPINB13, SARM1, TUBAL3, ITGB3, RNF13, SERPINB7, MUC16, SLC9A3, TUBA1A, ABCF2, UNK, ABCA13, DNAH12, TUBB2B, PLS3, TMEM184C, CREB3, UNKL, LDLR, BNIP3, MTMR3, SERPINH1, SERPINB4, ROCK1, SDC4, PCDH15, RIN2, CPNE1, ABCA8, H3C12, CRB1, NOTCH4, SLC9A4, SLC2A13, NPDC1, ABCC2, ECEL1, BCAP31, DNAH7, SLC9A7, COL20A1, BNIP3L, TUBE1, SKP1, ATP11A, SERPINB12, SMYD2, NRK, CAPN9, MSI1, LRP8, ADAM29, COL6A5, CLTRN, ATP8B2, WIPI1, VAMP2, COL7A1, SI, ANXA10, TNFAIP6, TOM1L2, TUBA8, TUBA1B, COL6A6, FBN3, PFN4, MKNK2, LRP1B, ABCA10, CYP2C8, RAPH1, ADAM28, KDM6B, ANGPT1, ANGPTL1, SERPINE2, CYP2C19, RBMS1, ABHD4, H3C4, MAP1LC3B, ATG2A, ANXA13, CPNE4, CAPZB, HIPK1, BEST4, PCDHGA8, CARMIL1, ADAM20, MATN3, MOB2, SERPINB1, ATP8A2, APLP2, RIN1, CARMIL3, ERBB3, CREB3L4, ADAM7, TUBB4A, MPI, DPYSL5, CPXM1, CYP2U1, FUBP1, PTPRC, SGMS1, SFTPD, TOM1L1, CCNG2, APBB1IP, MARCO, TMEM184B, ATP8A1, MAP1LC3B2, ANGPT2, MAP2K7, DPYS, H3C14, COLQ, ABHD5, ITGB6, BCAS3, BEST1, ABCC5, MGAM2, OTX2, YBX2, ABCA5, SERPINA10, MBLAC1, GLIPR1, COL17A1, ABCA4, ABCC10, EYS, SERPINB3, ANXA9, SERPINA6, LMNB2, EGLN2, YWHAE, AEBP1, SPART, DYNC2H1, RPS8, TMEM184A, WWTR1, EPB41L4B, CYP2D6, KCTD7, LRP4, CRISPLD2, CPE, COL6A3, ZFAND6, TBCA, LCP1, SPTBN2, CYP2D7, P4HA1, PCSK2, ATP11C, YAP1, DNAH5, ANXA4, YPEL4, FRMD1, ITGB2, EGLN1, YBX1, WIPI2, GNAT3, ANGPTL2, HSPB6, UTY, QSOX2, LMNB1, H3C13, SLC9A8, ANGPTL7, SERPINA3, CEBPD, NELL1, ISG15, GTPBP2, ABCA3, DNAH2, LAP3, GLUL, ATP10B, ADAM10, SERPINB8, GNAI1, ZFAND5, PCDHGB7, MGAM, TUBB6, HIPK3, NELL2, FLG2, GNAT2, KSR1, CPNE3, VWA2, FGB, LRP1, ABCC9, MATN2, CBLB, ABCC1, SMYD3, STX19, CAPN2, CRB2, ADAM19, CRISPLD1, PTCH1, CDC50B, FAM133B, HSPB8, NOTCH1, SERPINA1, ABCC11, OTX1, ITGB5, AHNAK2, EGR1, DNAH6, ASIC5, ZNRF4, GLIPR1L2, INPP5A, CRX, ATXN2, ITGB1, RINL, XRCC6, GPR75-ASB3, SCARF2, ACE2, PCDHGA3, TUBA4A, AARS1, HSPB3, ERBB2, MINK1, ATP8B4, EGLN3, ATP8B3, SLC9A9, NOTCH2, CDC50A, DNAH17, ASIC3, RASGEF1C, GTPBP1, EGR2, SLC9A1, SERPINA7, RASGEF1A, ABCA12, CYP2R1, MUC12, SFN
